Source: Rummagene, which extracts columns of genes from supplementary tables. Genes are given as human symbols even where the study used another organism, and not in the table's order.

Genes (12): BMP4, FOXJ1, GAPDH, HEY1, HIF1A, MKI67, MUC5AC, NKX2-1, NOTCH1, NOTCH3, POU5F1, SCGB1A1
Column: fcell-08-572276.nxml--Gene
Caption: forward and reverse primers for each gene analyzed in this study are listed in **Table 2**  Information of qPCR products and primersBMP4CC10FOXJ1GAPDHHEY1HIF1AMKI67MUC5ACNKX2-1NOTCH1NOTCH3OCT4

Paper: PMC7500169
